Paper: PMC9110295
Source: Rummagene, which extracts columns of genes from supplementary tables. Genes are given as human symbols even where the study used another organism, and not in the table's order.

Column: 41587_2021_1145_MOESM3_ESM.xlsx-Table_S6-Protein_name
Caption: diverse data, such as clinical, laboratory, imaging and multiomics data (genomics, transcriptomics, proteomics or metabolomics)**1**  Supplementary tables 1-6
Genes (9): ALB, CA9, CCL2, CDK1, CHI3L1, FN1, ICAM1, MMP9, PLG
